Paper: PMC7705682
Gene lists read by software from the paper's tables and supplementary files (Rummagene). Names were converted to human gene symbols, whatever the organism studied; row order is not kept.

Column: 41419_2020_3220_MOESM1_ESM.docx-0-Gene
Caption: target genes SPINK1, SOAT2, MYBL2, and AURKB than tumors without chromosome 8p aberration (Fig. **S1**)  Supplemental Material
Genes (109): ACSL4 ACTL8 ADM2 AFP AKR1B10 AKR1B15 ANO9 AP1M2 AURKB BIRC5 BPIFB2 C20orf204 C5orf46 CACNA1E CAPN12 CDC20 CDC25C CENPA CENPM CHMP1B CKB CLDN7 CLVS1 CNNM1 COCH CPNE7 CRP CXCL17 DHRS2 DQX1 DUSP9 EPO ETV4 FIGNL2 FUT6 FXYD3 GCNT3 GGTLC2 GNAZ GPC3 GPX2 HHIPL2 HOXC10 HS6ST2 IGF2BP2 INAVA ISX KCNE5 KCNF1 KCNH4 KIF2C KISS1R KRT23 LAD1 LCN2 LMTK3 MAGED4 MESP2 MIOX MISP MMP9 MSI1 MYBL2 NPW NXPH4 PAQR5 PI3 PITX1 PLAC8L1 PLPP2 PNCK PPP2R2C PRAME PRR7 PTTG1 RECQL4 RTBDN S100P SEMA3B SFN SHD SIX2 SKA1 SLC22A11 SLC7A10 SOAT2 SPHK1 SPINK1 SPINT1 SPP1 SSTR5 SYNC SYT13 TERT TEX19 TGM3 TINAG TM4SF20 TMEM145 TMEM61 TNNI1 TRIM54 TRIM55 TROAP UBE2C WNK4 YBX2 ZIC2 ZIC5
